Paper: PMC7997000 (part 4 of 4)
Source: Rummagene, which extracts columns of genes from supplementary tables. Genes are given as human symbols even where the study used another organism, and not in the table's order.

Column: pgen.1009427.s011.xlsx-Brain_-_Hippocampus-TF
Caption: SNP-TF-Gene interaction triplets in each tissue.(XLSX)  Click here for additional data file
Genes (60): HMBOX1, TCF7L1, MAX, CREM, ZFX, PAX7, SOX4, IRF3, MXI1, NR1H3, TCF4, FOXF1, MSX1, FOXJ2, NKX2-1, MEIS2, CEBPA, HMX1, SOX21, ZEB1, DLX1, ZNF384, RBPJ, ERF, NKX2-2, TFEB, TP73, FOXO4, MAFF, NR1H2, CEBPD, GLI3, PBX3, ATF1, STAT6, NFIA, FOXJ3, SREBF1, IRF5, RFX2, BARX1, RREB1, NFATC4, TCF7L2, NFIX, JUND, KLF15, SOX8, LHX6, AHRR, NFKB2, DMRT2, FOXJ1, USF2, POU3F2, SOX6, NFATC1, ASCL1, RUNX3, SOX10

Column: pgen.1009427.s011.xlsx-Brain_-_Hippocampus-Gene
Caption: SNP-TF-Gene interaction triplets in each tissue.(XLSX)  Click here for additional data file
Genes (769): CACTIN, ATP5PO, TMEM176B, FAM149A, CAMSAP1, USP37, RPS16, NAA20, CREG2, SAV1, CACNB1, EMC9, MESP2, NPEPL1, MED31, MYO1A, CCDC85B, SSTR3, ZWILCH, FAM177A1, NCKAP5, CDCA5, YBEY, CBX7, SUSD1, GNRH2, ZNF707, ST8SIA2, IGFL4, RPL12, VARS2, PTPDC1, SMG6, PITPNA, CLIC1, TRIM32, VIPR2, ZNF215, KLHDC10, WFIKKN2, SNAI3, ELOF1, SYT17, PPARA, CHPF2, SLC35B4, ADAMTS4, KCTD5, IGF1R, LYAR, CLIC3, ENTREP3, MTERF4, FMOD, PHYHIP, DDX49, CNN2, ATP1A3, RPUSD1, ZNF30, B4GALT7, YBX1, SYNGR1, CYBA, IL18, ENTPD2, DYNLL2, ZFYVE16, LMTK2, GPLD1, BCAS4, GNB1, EFHD2, ANKRD13A, SVOP, STK33, TPCN2, RPL13, ATP5PD, IMPDH1, IGFBP7, HIF1AN, PON2, PTGR3, ANXA2R, AP2B1, ASF1A, PHF21B, TRIM26, PRRT1, PDLIM2, ADGRB1, CAMK2A, RAB2B, CNOT3, HSPA1B, RHEBL1, MASTL, CAVIN1, ZBTB7A, MRE11, DEPDC7, KCNA3, GGA3, PTPRS, USP10, PSMB3, GEMIN7, HIP1, RALGPS2, NPPC, PDE9A, PTRH1, PCNT, FMNL1, DDX20, JOSD2, RPUSD2, SLBP, CDC25B, XPO7, KIAA1671, FAM234A, H2AC18, NHSL1, EIF4EBP1, MRPL43, ZNF580, ABTB2, PCBP2, NUP188, NUP93, SNAPC5, PPP2R2A, DDX24, QDPR, CDR2L, RGL3, LRRN4CL, CDC42EP1, METAP2, TUFT1, ACOT4, SPINK1, UFSP2, N4BP2L2, DDAH2, ZBTB18, HCRTR1, MATCAP2, IL2RB, SMARCAL1, CCDC61, MSRB1, OGN, ZNF649, FAM117A, CLK2, ZCCHC3, ZNF841, KCMF1, RPS27L, KRI1, MCHR1, RELA, GAB1, DNAAF3, ALDH9A1, PIP5K1B, RNF207, VPS4B, ATP5MK, PTPN13, WBP2, CHMP2A, TRIM3, PPP1R12C, SAPCD2, MLH3, SLC22A17, STARD3, SYPL1, KCNT1, FAT1, SLC17A9, SIPA1L3, PMPCA, EPCAM, SH3BP1, GPR146, NINJ2, STOML2, ATP5F1E, AMMECR1L, HILPDA, CDK20, KXD1, TGM2, RHOBTB1, ATP8B3, NUDT18, INAFM1, PSMG3, BDNF, NME3, THAP9, ZDHHC2, UEVLD, CDC34, B4GALNT1, RFXAP, ESS2, CSTB, LAMP1, GALNT16, IKZF4, BCAS1, NEUROG2, CIPC, EXPH5, STAM, PIGO, TTLL9, CPSF2, TMEM38A, HNRNPL, COA4, ATP6V0A1, EXOSC3, ACP5, NEU1, ALX4, ADAM9, BBS2, LIN52, HEXIM2, MDN1, ERMARD, ATOH8, MXRA8, RAB3D, TET1, CREB5, METTL23, TMOD3, STRIP2, KCNS1, HADHB, FBXO31, SV2A, TMEM87A, DDX17, INTS14, HIVEP3, ADPRHL1, KLHL23, TSEN54, AHI1, EPOR, PGM2L1, KCNN1, MKNK2, KLHL26, EMP2, POLDIP2, RABL6, AKIRIN2, ATG4D, IFITM10, ZNF792, HERPUD1, BFSP1, TCF3, CHST1, RNF121, ZNF700, TMEM130, TRUB1, SYNE3, CLIP3, MRPL44, CIMAP3, MRFAP1L1, DTX3L, MLX, PER1, LINGO1, PPP2R5C, USE1, SNW1, ABCD4, CASKIN2, ATRN, PDPK1, TP53I11, MORN1, KCNH6, CSNK2B, CNNM2, SRD5A1, PPP5C, RTCA, C2CD3, IRF7, SCRN1, MED9, ZNF329, TMEM138, SPSB1, ZNFX1, RNF125, APBB2, TSPAN16, ARPC2, TACC3, TPM1, KAZALD1, MBP, BTBD2, QTGAL, CABP4, CD82, SNX18, MVP, PPP1CB, RPS11, RAD51C, FXYD3, TMEM9, PPFIA4, ABR, GPI, PLIN4, ATP7B, KAT5, DROSHA, PRDX2, SYDE1, TUBG1, POLDIP3, ELF2, FIG4, TMEM220, NFKB2, BTBD7, CCDC110, ACSL6, SLC39A11, FANCE, KLHL11, SMAD9, GPR37L1, GSG1, UBE2Q1, SOX10, MAP3K11, RBM4B, PTGDS, EEF2KMT, GRK5, ANAPC16, TAF8, DDX41, DFFA, PUS3, ACAP3, NABP2, SCRT1, UTP4, PPFIA1, ZNF664, TMEM278, HSPA4L, MBOAT7, C1QTNF1, VCPKMT, CCND1, HSPG2, CDKN2D, ARHGDIA, PRIMPOL, PRR18, VPS33A, FAM220A, DDR1, MIS12, PSD3, SLC16A8, TMC8, CERK, GRIN1, PARP10, ZNF662, PLLP, PRKCQ, MYO15B, CDS2, FAM171A2, GRN, CHCHD6, NIPAL2, CTSZ, PIP5K1C, SACM1L, PRCD, MOB3A, SASH1, SLC20A1, BCL2L12, TMBIM1, ABCD3, PAK2, TRA2A, RAD23A, NAP1L5, SEMA4A, LIG1, MYL6, MFSD12, MOCS3, HYAL3, ZCCHC17, ACTB, MSH2, LPAR2, SH2D4A, ITGB1BP1, TRIOBP, ATP5F1A, RNF8, VMAC, PSAT1, GEMIN6, WDR11, ARHGEF3, STMN3, DAGLB, LMNB2, TTC23, RAB7A, USHBP1, PIN1, MTFMT, ANAPC7, ZNF787, CNTRL, GPR61, PLCG2, ASB13, COPS4, ICOSLG, DHRS1, MMRN2, CNTROB, BTG2, INPPL1, MED22, ZNF816, BCL2, NEK2, SACS, RIC8A, KCNA1, TRMT1, HDHD2, TNFRSF10D, MCAM, SLC2A10, RIPOR3, ZNF789, DNAJB2, GSTM2, MRPS18B, ZBTB12, LLGL1, ZMIZ2, PANK2, RRM1, NDUFA3, DYNLT1, NECAP2, SLC25A20, ATP5F1D, ZNF346, EIF4E2, COG1, CCDC177, FCHO1, PTCD3, DNAJB5, MAG, FBXL6, DHCR7, BPHL, SLC2A6, RABIF, ITGA6, H3-3B, MNS1, RPL26L1, KLF16, TCF15, DPYSL2, RPSA, SLX9, GOT1, RRBP1, COL9A3, TANGO2, VAMP5, TMCO4, ORAI1, ZNF181, SEC24C, CCDC28A, DCTN2, GRPEL1, CAPN1, RAD52, ITGB5, DPP8, HSPB7, RNF24, TCAP, GIMAP1, TIMP4, MEX3D, DNAL1, FCGR2A, KIAA0319L, MED11, FSD1, HDGFL2, AMER2, CASC3, CAPZA2, PLEKHG1, STK24, ZNF322, RAP1GAP2, RALBP1, CCNC, RIN2, RPL27, LRR1, FAIM2, LHX4, AZGP1, HTT, HEXIM1, LARP4, MAPT, ADM, LCN12, DHX32, TCIRG1, KCNB1, UBE2I, KCTD11, SLC27A1, GSDMD, MECOM, TOLLIP, SLC35E2B, EPHX3, PAK4, ZNF668, TMEM8B, WSB1, DPH1, RBM22, SNRNP35, YBX3, IFI27L1, TMEM94, PCYOX1L, MAPRE3, ZNF384, PTK6, EFHD1, PAPLN, RNASEH2C, SYT13, ECE1, FXYD7, JUN, HSD17B14, LGALS12, FNIP1, SF3B3, MYOT, TMEM109, EFCAB13, AUNIP, ARID1A, MORC2, NOL11, ADAM12, TSPAN5, MYH9, CDA, SPCS1, DNAJC12, PNPO, COL16A1, ZNF687, USP18, PCK1, CHSY1, PARP12, HAUS4, MRS2, CRABP2, C1R, SULT1A1, MGRN1, NFIX, GREB1, DAZAP1, IAH1, SKIDA1, USP16, CUEDC1, WHRN, GLS2, CLP1, TICRR, ARF3, HSPA6, AFAP1L1, HACL2, PPP6R3, APCDD1, HLA-DMA, EEF1AKMT3, MYD88, APBA3, UBE2B, NRM, CA11, ADA, APOBEC3D, CDK8, RPS2, TNKS, BBOX1, NDST1, NIPSNAP3B, CELF4, TTYH3, TNFRSF17, TRAP1, ASB8, PRKCG, MRPL21, PALD1, SOX1, E2F3, ZKSCAN1, FOXJ1, CLEC2B, PPIL4, GRIN3B, ECI1, P4HB, SCN8A, WDR18, DDX59, CCDC81, SDK2, CBX2, CAPN2, HPCAL4, RHOG, WDR76, ANKRD11, SLC25A21, PELI2, TMEM235, NPHS1, SCMH1, HYI, ADAM33, MAML2, NBPF12, AFDN, CLU, POM121, PNKD, NOD2, AP2M1, CACNG3, ZNF57, PEX5, IQCE, CNPY3, PFKM, DEAF1, ECH1, MPRIP, ANGPTL2, THUMPD3, EPSTI1, THADA, LIN7B, CCN4, PAN2, ARAP1, GPRIN3, PBX3, CGNL1, LDLRAP1, CNKSR3, ZNF555, TRIP13, MESP1, ZNF335, HS3ST2, NBR1, HCN2, FHOD3, MAP2K7, EIF2B4, CHAC1, NIBAN2, GRPEL2, ZNF480, NECAB2, NAPA, CAMK2N2, XRCC3, RPL18, ADARB2, TIMM13, CCDC159, ARPC5, TCF19, TTYH2, RPS18, ANAPC13, WIPI2, RANBP1, NAB2, MDGA1, EHD2, SDC3, PODNL1, ENY2, MDC1, CHGA, FAM149B1, TTC38, MMP15, CLTCL1, HNF4A, ZNF226, TP53I13, MAMDC4, TBCEL, GINS1, ADRA2C, ISG20, PMF1, SYNC, EFNB3, MARCHF6, EPHA10, PIK3C2A, CALCOCO2

Column: pgen.1009427.s011.xlsx-Brain_-_Frontal_Cortex_BA9-TF
Caption: SNP-TF-Gene interaction triplets in each tissue.(XLSX)  Click here for additional data file
Genes (57): ONECUT2, JUND, TFEB, GLI2, PBX1, SOX8, GLI1, STAT5B, SATB1, CEBPA, LHX2, TP53, CREM, HSF1, TCF7, FOXJ3, ASCL1, RORA, ZNF148, USF2, KLF12, SREBF1, MEIS2, HLF, VAX2, TBP, MEF2C, NR2F1, POLR3A, ATF6, TP73, SIX3, NKX2-2, E2F4, IRF8, NKX3-1, ZNF423, NR1H2, RFXANK, MAFF, RFX2, RUNX3, HSF2, CEBPB, MEF2A, TRIM28, NFE2L1, SOX21, FOXO4, MAX, FOXJ1, RELA, NFIX, HMX1, NR1I2, HMBOX1, IRF3

Column: pgen.1009427.s011.xlsx-Brain_-_Frontal_Cortex_BA9-Gene
Caption: SNP-TF-Gene interaction triplets in each tissue.(XLSX)  Click here for additional data file
Genes (695): IQGAP1, SART1, ATP5F1D, CSE1L, SYT11, AGAP2, BNIP3, ADAMTS9, CCNL1, PABPC4, NOL12, GRIN2C, CCNK, MRPL58, TMEM98, RAPGEF5, PAQR3, ZDHHC23, DNLZ, BCL3, WFIKKN2, RAI1, TMEM107, SLC12A9, SEC11A, SKI, RUSC2, NAIF1, TBX6, MAGEF1, ICAM5, SACK1E, TBCB, EIF4G2, USP49, STAMBP, SOX10, DPH1, ZFP3, PLEKHA7, UBQLN1, RNF126, ELOVL2, LFNG, P3H4, SCT, CXXC1, PLEKHJ1, NUDT22, ABL2, PAQR6, NR1H2, IL17RB, DUSP15, PIGF, NUP188, OPRL1, SNX31, SELL, ENTR1, SNCB, KHK, AHI1, CARM1, BCL6, SLC35A4, ARL4A, RAD51B, MFSD11, ZNF32, DCAF11, TCTN3, LRRC49, RPS8, YWHAQ, DMPK, NPDC1, ZNF205, HABP4, FUZ, GLI4, POLR2G, GRB2, SGTB, RAB6A, WARS1, ZFAND4, HMGN1, BEND4, ICMT, CDH13, CHMP4A, RPS5, CCBE1, POLR1A, RALGPS2, PLEKHH3, RPL6, GDPD3, TUBA8, MRPS23, C2CD2L, RPL23A, GSE1, PIP5K1B, GSTT1, ERCC3, ZNF530, RPS2, CPNE7, AMIGO2, RAMP1, PLEKHM2, TMEM38A, RING1, GTPBP4, TTLL6, SNCG, SLC25A33, PLIN5, C1QTNF6, N4BP3, ANKRD50, RASGRP2, SYF2, EFNB2, CBX6, RER1, ESS2, CERT1, TSEN54, NNAT, ZFAND3, PRRT1, STK16, QSOX2, URB1, LRP5, YJU2B, TMEM161B, NAPA, ZNHIT2, ECI1, ATE1, TSPO, HMG20B, ALDOA, SYT14, FOXF1, EMC1, ANKMY2, COPZ1, SRP72, APBA3, NDOR1, SYS1, COMT, HSF1, TP53BP1, CTDNEP1, NDUFA11, METRN, TXN2, UBE4A, STRN4, ZNF623, DYNC2I2, ENO3, COL20A1, MRPL52, SPINT1, DDI2, MAP2K4, UNC13A, FBXW2, PAMR1, REXO2, CUEDC1, IKZF1, KREMEN1, IDH2, HTR7, STK4, SHC3, PAAF1, PPP1R36, EME1, NLRC5, MORN5, GNB1, MIMS2, ACRBP, ACTG1, TPRG1L, WNT7B, PTPN6, LSM11, IQCN, FAM163B, NTHL1, FOXJ1, RBX1, NT5C2, KLC1, UACA, KCTD15, PLPP2, NDRG2, ZNF865, XRN1, RBMS3, RAPGEF3, SLC2A3, ATAT1, COX5A, PPP1R3G, IL12A, KAT7, PHACTR1, WWOX, WDR25, ALDH1A2, CCT2, ITGA6, PPP6R1, RCN3, CLK3, TMC6, ABCA9, HS3ST3B1, EAPP, ARFRP1, PPL, CNST, SYNC, CHST3, TNFSF12, HNRNPF, ZNF787, RPS6KC1, ZNF502, IRS2, NUP62, TGIF1, HIC1, ZBTB11, FBXW7, TIPE1, NME3, CLN6, HRAS, TGFBRAP1, CCRL2, HPSE2, PMVK, CYFIP2, RETSAT, ATP5F1A, SMCHD1, DIRAS1, LAMTOR4, TCERG1L, UBXN10, ZNF221, ZNF467, FGFBP3, FLYWCH1, AP1S1, FASN, EML6, MFN2, MROH6, HYAL3, RNF5, SHARPIN, PRDM10, TRAF1, SIGIRR, FBLN1, ZNF497, PKN1, DNAJB11, PLCD4, PRELP, SCRIB, PEDS1, ARL15, NT5C, COL27A1, EIF1AD, PHYKPL, MAPT, ARSI, SERTAD1, S100A13, ZNF382, MLKL, IFT122, CASP10, TRAF2, ZNF569, ZNF71, PTPRCAP, TLN1, PYCR1, LRRC25, APOE, SDF4, GLI2, TAPBP, SYDE1, PLEC, KCTD11, SLC29A2, DHX30, GATD1, TMEM220, PPT2, SLC25A45, TMEM170B, ITGA5, GTF3C4, PTDSS2, PSMG4, NME4, NCKAP5, IL17RC, SURF1, CLTB, ELN, SPATA6L, IGF2, CTC1, CRTAC1, MAEA, ERLN, KCNN1, FTO, PI4K2A, MLC1, RPL27A, ANKRD30BL, JCAD, TYROBP, EXOC6B, SEMA4B, ACBD6, RPL3, HDGF, CD69, ZDHHC21, ZNF407, DEPDC5, ANAPC16, ABCB8, CD83, SAP18, WSCD1, TCFL5, RPL23, LRRC28, CSF3, RILP, RAB34, ZNF454, CRPPA, FGFR1, CCDC12, FAM181B, UBE2Q1, ASNSD1, MRPL40, CRISPLD2, CHAC1, PIAS1, EBI3, HSPB7, FLAD1, GMPPA, RXRB, TBC1D2B, ZNF611, ZNRF1, HAAO, GBA1, BAG3, FAS, RELCH, ZNF550, NKAIN4, SLC35F2, PGM2L1, UTP25, TCF20, ZNF263, MEGF10, ERH, ROGDI, VAT1, DGCR6, IRF7, PPP1R10, MAFF, ERBB2, CSK, LAMTOR2, EMC10, STRN, DHDDS, HIPK2, SLC39A3, ZNF91, TSN, CEP43, MAFG, CDC42EP1, DGKI, SLC37A4, R3HDM4, ACTR1A, TRNAU1AP, MT1F, SFTPC, ZNF461, SUMO3, JSRP1, GLIPR1, BUD31, SMIM5, TSPAN4, PPP1R9A, TMED2, CD58, TUBGCP3, RABIF, CLCF1, PLIN3, MAFA, CHPF, GPR137B, MASTL, AFTPH, TJP1, TPRA1, TOB1, ABHD17A, HLA-B, STK25, KCNMA1, PLA2G4C, MCHR1, TRPM7, GLOD4, OPN4, ARHGAP23, USP19, COL5A1, LRRC8A, WDR81, KHDRBS3, PABIR1, ITGB4, VPS25, EMP3, ZNF148, GTF2H4, CPT1C, POLR2A, ARPC5L, FBXO27, LRRC3, POLR2C, ECD, APBA1, PDF, PLEKHO1, PLCD3, BTG2, EFNA2, CUX1, LY6E, GYS1, DHX35, SEL1L, PLEKHG5, RPS19, LONRF2, ADSL, CHKB, LRRC27, RHEBL1, CIAPIN1, MRGBP, SLC41A2, BSCL2, ZFTRAF1, FAM53B, TRIM21, LSM7, BAD, CDC25B, SAPCD2, VPS18, UBL3, SP2, FBXO42, NRSN2, CCDC159, DLX1, SF3A2, SLC35E2B, PEMT, VLDLR, NTN1, PHLPP2, CAPRIN1, SENP3, RXRG, CSKMT, PTPRM, TALDO1, KCNG1, MKKS, SLC61A1, LIMK1, RAD51C, TADA2A, IPO7, PYGM, TMEM242, CACFD1, ATL1, KIAA0513, SLC27A1, DAZAP1, GPALPP1, ZNF707, ATP5MC2, NRM, TMEM235, SLC12A5, RELA, RSAD1, DDX42, KLHDC3, ANK3, EIF2B4, MOV10, AHNAK2, UNK, GART, SCAMP4, STXBP1, DECR2, HES7, TK1, TIMP4, CCDC7, ZNFX1, UBALD2, ANGPTL7, MOB3A, CDK12, IVD, CDCA7L, LINGO1, CEP41, PLIN4, ELOVL5, SLC22A23, EMG1, PRDM16, ANKRD37, ZNF215, KIAA0232, TBC1D17, AMDHD2, BEND7, CCDC61, TTC38, TECR, ACP5, APPL1, IRAG1, XPR1, UCN, CLCNKA, MMP28, HEBP2, ANP32B, CCNF, NUP133, H1-2, B3GALNT2, ALKBH4, RUSC1, BCL7B, NEU3, GPAA1, INPP5E, OSBPL1A, PON3, FIZ1, SHANK1, TCN2, DHRS13, BLVRB, UFD1, TMEM132B, KLHL7, RASSF2, RTN4RL1, RPL9, NASP, PACSIN2, CYTH1, KCNQ1, H2AX, RBM18, ZNF780B, DNAAF1, GNA14, GDF15, ERCC6, RPL7A, CHEK1, RAB4B, B3GAT3, SYNDIG1, SLC7A11, NRL, TCIRG1, PLAAT2, DLL3, E4F1, PLCB4, PLIN1, TSPAN11, FZD9, DLG4, ZNF580, MTA1, ZNF544, KCTD5, AKT1S1, ADGRG1, PUF60, FBXW4, MAK16, IFITM3, UBE2G1, RGL2, XYLT2, RHOQ, NAXD, NFX1, MEF2D, TMEM134, KXD1, FANCD2, DNAAF5, PPP1R16A, HSPA6, PEX26, ABRACL, TSNAX, SURF2, SLC25A44, BRD3, OTULINL, MIF4GD, TIRAP, FAHD1, SIN3B, MVB12A, MEPCE, GMPR, RPS15, RLBP1, GNL1, PITHD1, HSD17B14, KMT5B, HOMER3, GPR68, KIF19, GPR83, FAM89A, DEPDC1B, SOX8, P3H1, AP1S3, ASF1B, TMEM192, PARP10

Column: pgen.1009427.s011.xlsx-Brain_-_Cerebellar_Hemisphere-TF
Caption: SNP-TF-Gene interaction triplets in each tissue.(XLSX)  Click here for additional data file
Genes (92): PKNOX2, IRF7, NR3C1, YY1, EGR4, NFYA, SIRT6, PAX2, ARNT, ZEB1, TCF7L1, ATF7, SIX4, EN2, AHR, SOX13, MAZ, FOXO1, POU6F1, MYOG, RELA, TRIM28, TFAP2A, RFX2, RARG, E2F4, BRF1, PPARD, USF2, NR1H3, GLIS1, TFAP4, CREM, PURA, ATF6, RORA, SRF, BHLHE40, NR2F1, NR1H2, HSF1, STAT5A, HMBOX1, BCL6, ELF3, BPTF, RFX5, NFE2L2, SOX15, FOXO3, PARP1, TCF3, NR2C2, VAX2, ATF2, ASCL1, RFXANK, USF1, EP300, NFE2L1, MEF2A, JUND, ESR1, NR2F6, TFDP1, MSX1, TFEB, TFCP2, MEF2D, MXD4, STAT1, POU5F1, POU2F2, PAX6, SP1, ESRRA, RFX1, KLF15, CNOT3, STAT3, CEBPA, OTX2, NFYB, NFKB2, IRF3, THRA, BARHL2, PBX1, TFAP2B, GTF2I, RXRA, MAX

Column: pgen.1009427.s011.xlsx-Brain_-_Cerebellar_Hemisphere-Gene
Caption: SNP-TF-Gene interaction triplets in each tissue.(XLSX)  Click here for additional data file
Genes (881): QTRT1, COX14, DCTN2, TMED8, SLC24A2, SH3TC2, FANCD2, TRAM1, TMEM242, ENPP2, RIMS1, AJAP1, CDC16, HNRNPR, ETNK2, NAPG, FH, CCDC124, FAM135A, FBXL15, IRF2BP1, MARK2, PLAAT4, PANX1, RABGAP1, S100A16, DHX9, THNSL1, ACTR2, PIAS3, ZC3H7A, CEP68, GPC6, NUDT8, CADPS, PPM1E, ARL6IP5, UGGT1, OLIG2, PNMA2, B3GAT3, PRKN, CELF5, ITPRID2, RNPEP, TINAGL1, PIGC, ACTR10, ZKSCAN3, GTPBP3, TBKBP1, KY, MIER2, TMEM183A, NRBF2, SLK, TAF1D, RAVER2, CDK12, PLIN5, OAZ1, B3GAT1, SRR, HECTD1, LRP11, DLL1, FBXL18, FLNB, ELOVL4, ALG12, ZDHHC5, SNRPA, SMIM1, ZNF597, LCN8, WDR17, SRA1, REXO4, BCAN, KRTAP5-1, WDR91, PPIL6, RAB11FIP2, OTUD7B, LYL1, NAB2, PCMTD1, ATP2B4, DLC1, ARRDC2, PCDHGA11, GTPBP4, RAMP1, RPL13A, BAIAP2, SCAF1, KIAA0232, ALDH1L1, RPL24, C1QL4, YPEL1, OTOS, GATC, RADIL, DHDH, DAPK3, DNAJC13, PSMB8, MEAF6, CC2D1A, CYB5R5, MON1B, JADE1, NUBPL, DENND2B, VCPKMT, C2CD4C, CAPRIN1, GAD1, TBX6, SPATC1L, NPC2, SRM, MLXIPL, EXOC2, ZNF699, MSL2, DDAH2, MAML3, BEST1, CD59, UBE2M, ZNF397, IZUMO4, ARHGAP29, PCSK2, TMPPE, DYNC1H1, CCDC142, RAF1, NUDT5, PCBD2, DHX8, COA6, TGFBRAP1, RPL19, SFMBT1, CENPN, BOD1L1, NICN1, RRBP1, FKBP14, XYLT2, SYNPR, TRIB2, ZHX3, CSE1L, SNX11, ELF2, ZBTB4, DXO, MDH1, CCDC3, ZFP30, FOXN2, PDLIM7, TMEM64, ZNF664, INPP4A, RASAL2, GOLM1, TIAM1, GNL1, CNTNAP4, AGO2, VEGFB, ST6GAL1, CNTN4, CLN3, PDHX, MPST, DPM3, PLCD3, HES5, CDYL2, KYAT1, WDR5, CELF1, CYB5R3, MIDN, CDC42EP3, FLYWCH1, RFX3, PRMT6, MZT2A, NHERF2, CHRNB2, SAFB2, MRPL10, ASAP2, POLR3B, TRIP4, SLC60A1, B4GALT5, NEUROD6, AMPH, ID3, RANBP3, MFF, PSMC1, RASL12, ZFTRAF1, H2AX, USP8, CYFIP2, TAPBP, CEBPA, FBXW11, CCND1, OSGIN2, MTHFR, ATXN10, SLC7A1, ACTR5, RTL6, SUGP1, CMPK1, ENDOD1, PPM1K, PCDHB2, SPATA13, ZNF578, RAN, AKTIP, SCO1, ABCD4, WDR4, SLC39A3, RBM17, COL11A2, PARD6B, MAT2A, FUT7, FAM110D, B2M, PTGES, EIF3B, DDX39B, GEMIN2, OTX2, ASPSCR1, SAMD15, PPP1R12B, RPL28, RAD23A, TMUB1, CCND2, BCKDHB, GLRX3, LRRC8D, MT1F, RAPGEF4, LIG1, MRPL54, STRN, STARD10, NEU3, PIGL, B4GALNT4, TOMM20L, NOS1AP, LPP, PPP2R5B, RPAP3, CAMSAP2, TMOD3, ATP6V1B2, PSMB5, MPV17L2, LY6H, ZNF268, RETREG1, ALDH6A1, TMEM237, LRG1, LRRC4B, SEC13, LIMD1, HIPK3, KCNQ3, PRPSAP1, SYNE2, SMIM7, ATP5IF1, GNB1, ZNF28, PDZRN4, SIRT4, TPD52L2, ZNF85, SPTB, NPC1, MRS2, MBNL2, PTTG1, PCSK4, DHX35, ZSCAN2, CDK18, NES, LRP8, VPS4A, RPSA, CCHCR1, PIKFYVE, GFOD1, DAZAP1, CYB561A3, TRIM35, CCDC174, PPP1R15B, ST3GAL4, WDFY1, ZFP69B, ZMYND10, PITPNM3, TYW2, MTA1, MOB3A, PHKG2, NDUFS7, PSAP, SIAH3, AMDHD1, LMAN2L, MGMT, PML, TLL1, ATP23, TMEM230, CDC73, EIF4G3, GCAT, GABARAPL1, DOK1, RAB20, SPEF1, NUBP2, ALDH3A2, TCAIM, MFSD6, OGFR, KPNB1, RAD54B, LHPP, DCAKD, MACROH2A1, ZBTB35, ZNF30, ZIM2, RASSF2, PUS1, HES4, PNMA8A, ZNF530, ZNF346, APC2, SUSD1, PAFAH1B2, KPNA4, WDR35, UPP1, INTS5, PRR7, KCNF1, DISP2, ZNF398, PKN1, CPEB4, NCOA3, MSRB3, LGALS1, ACOT13, RBM8A, LRRC75B, MTMR6, ZNF777, MINDY1, LUZP1, URB2, FBXL7, FAM53B, PCMTD2, PDE1C, TEAD2, H1-10, SH3BP2, SMG8, EIF5A2, FKBPL, EFCAB6, CMAS, CLGN, NMT2, PFN1, EPHX2, BCL7C, SORL1, JMJD8, SLC8B1, DDX21, BTBD1, TNFSF4, RHOT1, WNT9B, RNF208, TRAPPC11, RAET1G, LIPG, FRAT1, SIX5, PLXDC1, FOXRED1, KANK3, RNF130, DTWD2, THEM6, ARF3, ALLC, SNRPB, PKD2, RBM42, SYNJ1, SMYD4, KMT2A, DCLK1, DAGLA, KIF2A, AHNAK, RELB, PTGES3, YLPM1, TIGD2, SLC16A6, NNT, EIF3A, USP12, SAXO6, SNRPF, ARHGAP20, PCDHB15, CALM2, MINDY3, SLC23A3, UNG, SMG9, NNMT, GPR107, BLOC1S6, RBFOX2, CPSF6, KBTBD8, CCR10, GPR146, RBPMS2, CCDC28B, ATP9A, HSPA9, PDPK1, FASTK, FBXW4, HSPA8, BRD2, MEF2A, FOXP1, HMX1, ZBTB48, RCAN3, DCAF15, CUL2, ANKS3, HLA-B, ADAR, EFNA4, IREB2, SOCS7, TBC1D13, BRD10, YTHDF1, SYT17, UBALD1, CMTR1, POLD1, RIDA, TACC3, CCDC137, ARL5A, CUL3, SYCE2, SIM2, LRRC45, TSEN2, CPSF1, CHMP3, KLHL25, GCA, AKNA, REEP2, SYNRG, GART, SCLY, FUCA2, BAX, ACKR1, KCTD17, PRDM4, PIK3CA, USP1, AKAP12, CIAPIN1, MUS81, MVB12B, PELP1, GNG11, TCF15, ADAM9, SNX4, RILPL1, ELMOD1, AKAP6, BORCS5, CLIC1, ADRB1, CDK11B, CTSD, HINFP, MINAR1, PURA, CCDC78, CDCA3, FJX1, EMC10, AEBP1, CELF2, SPESP1, RAPGEF2, PPP4R3B, PPP1R13L, CPTP, RCN2, TMEM135, DYNC1I2, CCDC167, SDC3, HPS4, PPDPF, NUP42, POLR2D, ARID3B, EPHB4, EDF1, VPS28, NOL10, TRIM56, B4GALT1, CASQ1, PILRA, ZNF573, PPP1R11, HS2ST1, ASCC2, HAUS1, ZNF844, GTF2A1, COX6B1, H1-0, MARK3, HILPDA, DSTN, ATRNL1, GTF2H4, ABHD4, KIT, ZNF605, IDH3A, ARSB, FBXW10B, GMFB, RBM38, PWP1, ESAM, NAA50, FN1, ITPR3, LCOR, IRF7, SPEF2, KIF5A, KATNIP, HMG20B, DAB1, SRRD, TCEANC2, INTS11, CDV3, WNT5B, SLC25A12, PPIF, TRUB1, RFX7, AFG3L2, TMEM11, MAP3K12, ZNF532, ZSCAN12, DSTYK, ZFP14, NCAM1, MPRIP, FOXK1, RBL2, PEX11A, MTFR2, SYT2, ARL3, ANKDD1A, RPS9, MAN1C1, DKK3, BTN3A2, ZNF846, FAM220A, ING5, ASF1B, CBX4, RASA2, PEX13, DNAJB2, MICALL2, BRF2, IFFO2, LCA5L, KCNK9, IQSEC3, SMCO4, RBM27, DLAT, GNAI2, CADM1, LYPLA2, SCRIB, MRPL36, LIN37, NRM, HAS2, CNTROB, GPER1, NDFIP2, RNF167, SPTBN1, FNTB, TNFRSF1A, MOB4, CMTM2, ALDH3A1, CLMP, PGM1, FBRS, LMNB2, KLF2, MSH3, BCLAF1, ETV5, LUC7L, NTSR2, LYRM2, RPL11, PTBP1, PLA2G6, CHUK, CEP41, DYNLT1, ARL8B, RPS6KA5, CYCS, CABLES2, PIP4P1, ATXN1L, OXLD1, UBFD1, GRK3, PHF20, PER1, INTS9, ANKRD44, AFDN, MAPK8IP2, ZCCHC4, SLC35D1, ZNF787, RBMXL1, CFLAR, ANKRD65, SOX7, RFNG, HAAO, SCAF11, TAF4, TMF1, BCL6B, ZNF581, MADCAM1, RPUSD1, GLCE, COPS7B, XKR8, IMMT, DERL1, RNF180, SMCR8, MANSC1, HNRNPDL, ARHGDIA, RPL35A, LRPPRC, CPNE5, AUP1, NUCLEOLIN, ZNF253, STK36, CRELD2, TRIM32, PALB2, ESRRG, EHMT2, LRRFIP1, PIK3R1, DENND6B, MAK16, ENOPH1, ADAM15, RPL8, MVD, SAMD1, RUMY1, HIRA, TUB, KIF6, SLC25A1, KRAS, CCDC30, SEMA4B, ST13, POLDIP3, ARHGAP33, SMAP1, ADAMTSL3, ZNF354B, DNAL4, R3HDM4, RRP1, DNAAF5, CFAP100, WDR1, PKIG, FCF1, ZNHIT3, ZNF37A, ATP6V0E1, ZNF778, EIF4E3, THAP3, WDR11, SERINC5, NPR1, MED12L, ZBTB41, PET117, MAFG, GK5, PASK, SLC25A51, OTUD1, CACTIN, HELZ, PLEKHM1, CTF1, GALNT11, FLOT1, TRIM26, GRHL3, CAMKMT, DDX11, DUSP2, NCLN, BRMS1, NOSIP, HID1, PGPEP1, AREL1, PRRC2C, ARID4A, CSNK1G3, GIGYF2, TRIM16, KIF3A, IL6R, LAP3, NRBP1, NPAS2, SRPRA, ZNF770, GPLD1, FXR2, SYT11, ZNF773, GSDME, TXNDC11, MCPH1, NXPH1, KAT6A, HCFC1R1, RPLP2, DRAP1, RFX5, ENTPD5, CSNK2B, OLA1, ANAPC4, RPS27L, TMEM240, MXD4, TMEM74B, TCP1, PGM2L1, IPO7, SNX32, GOLM2, PRKCA, TTC4, SERP2, ZNG1B, LHFPL4, RAB26, CKAP2, HES6, PTDSS2, DRG2, PEG3, GIPC1, WFIKKN1, MAP4K1, TTC19, MYADM, GSKIP, FAM76B, MRPL16, ZBTB45, ZNF561, SPTSSB, STRN4, RAP1GAP2, EYS, ALKBH2, RAB3GAP1, RPLP0, PTCD2, SHARPIN, FN3K, GID8, ELOVL1, ALDH18A1, GRM7, RCN3, CAPN15, PFDN6, NT5C2, BRAT1, RAB11FIP3, REXO1, SDS

Column: pgen.1009427.s011.xlsx-Brain_-_Caudate_basal_ganglia-TF
Caption: SNP-TF-Gene interaction triplets in each tissue.(XLSX)  Click here for additional data file
Genes (8): THRB, RXRG, SOX5, GLI1, TGIF1, STAT2, NR1H2, EHF

Column: pgen.1009427.s011.xlsx-Brain_-_Caudate_basal_ganglia-Gene
Caption: SNP-TF-Gene interaction triplets in each tissue.(XLSX)  Click here for additional data file
Genes (49): PSMD11, RFC1, MRPS18B, TCERG1, MYADM, UGDH, FGFR2, NAGS, SOX9, CTDSP1, PSMA5, TMEM154, TMEM242, APOBEC3B, TIPE1, ARRDC2, ACTN2, LAMC2, SV2B, MT1G, SLC2A8, GRB7, DCSTAMP, EMC9, KLF11, ADD1, LITAF, TMEM63C, SLC4A11, BAMBI, JAZF1, DUSP14, ZC3H7A, TH, ZNF599, CBX6, ALG6, MFHAS1, LBR, WDR7, PRR3, EFNA4, RPL18A, MOCS3, TRIM27, RNF40, KCNJ4, GFM2, ANAPC1

Column: pgen.1009427.s011.xlsx-Brain_-_Hypothalamus-TF
Caption: SNP-TF-Gene interaction triplets in each tissue.(XLSX)  Click here for additional data file
Genes (75): GATA1, RFX3, BHLHE40, ZFX, MYCN, MYC, FOXF2, RREB1, RXRA, NFATC4, NFATC1, NFATC2, TP63, TCF7L1, HMX3, FOXJ1, NFIA, HOXD1, RELA, SOX8, ESRRA, ZEB1, STAT3, ZNF217, ELF4, HES1, GLI2, TFEB, FOSL2, MITF, AHR, MEIS1, ZBTB33, NFIB, CEBPB, FOXF1, BCL6, AIRE, CBFB, TGIF1, JUND, SOX2, RFX2, DMRT2, ELK1, SOX9, KLF15, NFYB, PARP1, DLX1, SOX5, DMBX1, RFX4, MZF1, GATA3, E2F1, STAT5B, NKX6-2, RFX1, STAT5A, HIF1A, PPARA, E2F7, RFXAP, OVOL2, NFKB1, SOX10, IRF7, CEBPG, GLI1, CEBPD, DLX5, GLI3, ATF1, HOXD3

Column: pgen.1009427.s011.xlsx-Brain_-_Hypothalamus-Gene
Caption: SNP-TF-Gene interaction triplets in each tissue.(XLSX)  Click here for additional data file
Genes (700): DNAAF11, SLC5A6, REM2, SESN1, IL33, SYCP2L, TOB1, PLEKHM2, MESP2, NXPH2, TMEM143, CELF3, ZNF622, PER2, AACS, REXO4, SLFNL1, ZNF707, ICA1, SAMM50, SLC35E1, DLAT, NTN1, FNDC1, ZNF629, CEBPG, C1R, ASCC1, ZC3H11A, LASP1, GALM, ZNF487, RASIP1, CIB2, PPP1R14C, OPTN, CEP57L1, TTC29, ZNF223, DLEC1, NDUFB8, DAPK3, NSUN5, FARP2, COX6C, LRRC10B, MRPL55, FHIP1A, DNAAF1, SRGAP1, GPR139, PPP1R3E, MED16, NCOA1, HSPA1B, PIGB, ZNF474, VAMP1, GPX4, FBXW10B, FAM163A, EPC1, BAG1, ETFB, PCED1A, UBC, ALK, THAP3, ELOVL3, MRPS23, KDM2A, RECK, RHOB, ZW10, CARS1, TGIF1, LAMA1, WDR35, ZMAT4, MPND, MED19, SCARA3, KIF23, MGLL, ZNF530, SCRN3, AURKAIP1, SF3A3, TTYH2, IWS1, WDR38, NDUFA6, AKAP6, PRRT4, SYDE2, CPLX3, PTBP1, POFUT2, RAB3A, TRAPPC9, MSTO1, HSP90B1, ARMC2, ZNF575, RASD1, NSMF, ITGB8, PLLP, NWD1, STX6, ADAMTS14, GET4, PKD2L1, RAD18, MCAM, ZNF573, HAGH, EXOC6B, PLEKHO1, RFX2, SMPD4, LDLRAP1, GTF2H1, MUC1, CAPN5, SPAG1, MAP6D1, LTF, NUP153, PNISR, COTL1, SNX8, NPRL2, MTMR11, BMP3, MRPL20, PPP1R10, ABHD6, DCDC2, ORAI3, IQGAP2, PPP4R3B, BCAS4, STAC2, CNTN3, DDX49, ZBTB46, ADAMTS8, BEAN1, ADGRL2, MCC, NAT2, PCMTD1, ITGA11, DIP2B, PCP4, H3C10, OSER1, FAM163B, QSOX2, UBE2G1, ZSCAN31, OXTR, GIPC1, TFEB, SERGEF, NXN, ANAPC5, NDUFS4, CTSD, KLHDC4, DRC7, ATAD3A, FAM131C, MFSD12, NTNG1, MEAK7, SPTB, CSNK2B, METTL8, NDRG4, TEKT3, ZMYND8, DYNC2I2, HABP4, METTL25B, MPHOSPH10, DNALI1, TTL, SYNGAP1, CRY1, ALOXE3, DYDC1, STX2, YBEY, CNTNAP4, PITPNM2, AFDN, CHAF1A, NETO1, NTRK2, DNAI7, CSNK1D, DPP3, CNKSR3, SESN3, CHMP3, MSI2, ZNF700, TIRAP, UQCRB, NUP93, ROGDI, MDGA1, CCDC8, RMI1, DYNLT4, NTM, ANK1, LYNX1, SWI5, PURA, TPST2, CDHR3, MFN2, RGS8, ZFR2, PWP2, TAB1, SMUG1, PDZD7, CYC1, SLC2A6, CNTNAP2, ATG7, TMEM62, CDC42EP4, ASB1, SLC16A14, SYNJ2, TNFRSF18, C2CD3, PCMTD2, WDR18, HRH2, MRPS12, ANKRD42, CDC37L1, NUDT14, CAMKK2, MAK16, DAND5, AK1, TMEM150A, MAP7D1, NSMCE2, IGF1, KIF11, SSBP4, FXN, ECSIT, MFSD6, NKX6-3, B3GALT5, PDE1C, CDH4, CCNE2, KIAA0232, ERH, DDX5, PITPNC1, MPI, TRAF7, RBCK1, UNC119B, ABCC4, APPL2, SPARCL1, DDX46, PARD3, NDUFV1, HMSD, MOV10L1, CACNG7, GPANK1, ATXN7L1, NSA2, DPYSL3, SV2B, PSMB7, NDUFA10, WBP2NL, AGT, ZNF213, ZC3H12A, RFFL, PSMG2, HDAC4, ALKBH6, NHSL1, ZBTB17, ZNF473, HECW1, SNX13, ZNF141, NIPSNAP1, SCO2, CRELD2, SOHLH1, TRPC3, TF, ATP5PO, SYTL2, SPATA4, B9D2, VSIG10L, ATP5F1D, PLAAT4, CAPS, CCDC30, DRAP1, TEX26, ANAPC15, NANOS1, SLC7A8, BHLHE40, DTNBP1, ACY3, HDGFL2, KLHL26, CPT2, ATP5MC1, LRRC4B, ZNF772, POU2AF3, ODAD1, DOCK9, ALDH3A1, SPSB4, BZW2, HTR2B, TENT5A, DYNLT2, KRABD3, TNRC6A, TTLL11, CSGALNACT1, ZNF48, QDPR, DEPDC1B, HDHD3, TRAPPC10, BRD1, TMEM52, PDPN, F2R, NUDCD3, VPREB3, ZNF114, ZNF749, MLLT1, CENPM, INTU, SLC26A5, LRRC3, THBS3, RNPEP, IMP4, MRPL14, CAPSL, ZCCHC14, TRIM4, SMPD1, AURKA, MGST3, PRKCA, NKAIN1, UNKL, SF1, TAF1D, CDK9, GCAT, COX4I1, PDCL3, GDF9, WASHC2C, CHCHD4, PARD6B, PEX16, NOTUM, CCDC61, PCBP3, WLS, MIER2, BCLAF1, RIMKLA, ZNF117, MED17, HAUS2, AGRN, AHCTF1, C1QTNF2, ENO1, TSEN15, SURF1, ETNK2, NOC4L, TSLIG3A, ANKRD37, DYNLT1, ZBTB7A, VGF, TOLLIP, RBM23, KCNJ9, TBC1D2, TMEM231, FOXM1, ADARB1, MARS2, WFDC2, KRT83, ARFGEF2, PRUNE2, RUMY1, EFCAB12, CCDC170, CYBRD1, U2AF2, COPS3, WDR90, FBN3, TIMM8B, SERP2, RILPL2, CDK12, NID1, SNX21, UCHL5, VWA5B1, COPS7B, G3BP1, RDH5, PAPOLA, NTNG2, SH3TC2, TAF1B, SPOP, CYTH2, PRR14, SLC39A7, PPP4R3A, MTA1, CUTA, CHST15, RPS10, HSD17B14, CBY1, LGI2, NDUFS7, GNG12, ARL10, MORN2, LIN37, SHB, PLD1, EIF4E2, ARHGAP20, MOB3A, MTOR, ZNF710, CREG2, ZNF551, RNF212, SYN3, ZDHHC2, COL2A1, MLEC, UCHL3, DRC12, TMTC4, SLX9, SDSL, EIF4E3, CDC37, RSPH1, ZBTB21, MX1, INCENP, GALE, PMF1, MEI1, FEM1A, ZNF57, RNF19A, SNCA, TRADD, ZNF536, RANBP3L, SLCO3A1, ULK4, STAT3, FAM50B, ZNF830, NANOS3, POLR2C, IFT140, OTUD1, MSI1, KDELR2, UBXN10, DDAH1, TRIM28, FAM53A, PHKG1, ADAT1, NUMBL, TMED3, SERAC1, GPATCH4, NRIP2, VAV2, RGS9, PDLIM3, MTMR3, COA8, KCNIP4, RWDD2B, NAMPT, SH3BP2, CENPN, EVC, ATXN7L3, VMA22, ZCCHC10, PER1, CCDC57, ALG3, LPGAT1, MYD88, NDUFA9, LRCH4, KAZN, IDH3A, RPLP0, CRADD, RXRA, FAN1, STMN4, CDK18, RHPN1, PSMB6, CDT1, ZDHHC22, NME5, METTL22, PAQR8, PCNX4, PUM1, PSMC1, KCNK10, AMDHD1, OSBPL1A, ARPP21, SMARCA4, GAMT, ACACB, ASXL1, TOMM22, COPS9, TMEM14B, RNASEK, TACR3, SSU72, SYNDIG1L, CIB1, YPEL3, WWP1, TGFBI, NDUFA2, DPYSL4, SLC20A1, RNF34, IL12RB2, NDUFS1, ESYT3, ZNF576, CSTF3, WDR25, TPGS2, RAPGEF5, FOXK2, PIGN, PCSK4, SLC6A6, OCA2, AP5S1, RFC1, APOC1, NDUFB10, TRAPPC6A, VWA5B2, CC2D2A, HS3ST5, ZNF548, GDNF, SGMS1, BCAT2, EIF4E1B, CASZ1, CELF6, P4HB, NPM2, CHRM5, ANKRD9, THAP4, RRP1, SDK1, ARFGAP3, GET1, MED25, SLC27A4, CYP4V2, MADCAM1, IFT80, NPDC1, RABEP1, ESRRG, CHRM2, RUFY1, FSBP, ZNF653, ZKSCAN8, PREP, IL5RA, ZNF385B, MALSU1, ZC3H13, TCEANC2, RING1, THAP2, KDELR1, SYT10, SERPING1, GLDN, PHF21B, ENO4, YTHDF1, NDC1, CXCL5, ZNF26, UQCRQ, MRPL10, MGAT3, CPNE2, TBC1D2B, ATP2B4, NYNRIN, DNAI2, MAGI3, SLIRP, SFR1, KCNN1, ANGPT1, PHYH, ANKRD10, MINDY3, TMEM67, MCF2L, NLK, RAP1GDS1, MRM2, EPHA4, BARX2, SZRD1, DPY19L3, ADAM11, TNFRSF1A, ARHGAP5, MEGF11, ZNF488, NPHP4, DDAH2, LCN15, INTS3, PCDHA7, ALCAM, KIAA0586, PRKAG1, HNRNPA3, RFNG, GAS7, LHX4, HERC5, NKD1, DVL2, CDKN2D, TANC1, RHOQ, SORCS3
